Paper: PMC4404158
Source: Rummagene, which extracts columns of genes from supplementary tables. Genes are given as human symbols even where the study used another organism, and not in the table's order.

Column: v1.xml-Table_2-ILMN_GENE
Genes (14): ADK ATP13A1 CSTB CTSC FN3KRP GAA HNRNPH1 IGFLR1 LAX1 MBNL1 NAPRT NUCLEOLIN PRMT2 VASP
